Paper: PMC10807170 (part 2 of 11)
Gene lists read by software from the paper's tables and supplementary files (Rummagene). Names were converted to human gene symbols, whatever the organism studied; row order is not kept.

Column: 12864_2024_10013_MOESM2_ESM.xlsx-Endocrine_Islet_Integrated-Unnamed_22
Genes (484): RBP1, PAPSS2, AQP3, IGF2BP2, ANK2, QPCT, UBL3, MDK, PKIB, TXNIP, NKX6-1, IQGAP2, COMTD1, CADPS, AOPEP, CDH2, SNX9, TMEM37, ATP1B1, HECTD4, TRAK1, TMEM54, RNF8, DDR1, EEF1G, KCNMA1, PLXNB2, KCNJ8, TUBB, TUBB2A, PXK, PTP4A3, PNMT, TPH1, VMP1, IGFBP5, CACNA2D3, FBXW7, YWHAH, CD24, FGFR1, FABP5, CDC42EP3, PDX1, SCG5, FOXO1, CHN2, NAGS, CFC1, ALDH2, PRR4, LOC728392, VSTM2A, CSDE1, TAGLN2, GLT8D2, IDS, RPL37, SDC2, ELOVL5, PLEKHA1, VEGFA, S100A10, ARFGEF3, LRRTM4, ID4, PDZD2, AUTS2, RFX6, RPL29, FAP, GABRB3, PCDH7, ISCU, PALLD, RPL39, ANXA5, HIF1A, CCNY, GRIA4, NPW, MTPN, AGPAT2, PAPPA2, LIMCH1, DDC, NRCAM, RIMS2, NDUFA11, HPN, CHD7, C2CD4A, MS4A8, SSTR2, PTPRS, THSD7A, HSPA1B, NT5DC2, SEMA3E, RPL9, CTNNA2, CRH, SLC43A2, RPL7A, EDIL3, ABCB1, ZFP36, CCSER1, TMCC3, HSPB1, CD59, CLCN4, ITM2C, PRXL2A, NPAS3, IER2, GPX3, SIPA1L3, ATP6V0C, ARID1B, LCORL, INPP5F, ARRDC4, GCG, HSPD1, MAPK10, KLF6, KMT2C, CARHSP1, HPCA, TSPAN5, RERE, ENO1, CACNB2, ENTPD2, TLE5, DEPP1, SIK3, CBFA2T2, KIF21A, NCAM1, TTR, PDE3B, MEIS2, ERC1, PLEKHB1, CHGB, SQSTM1, SYT1, MCUB, IFI6, RYBP, TCF12, AP3B1, ACVR1C, LARP1, MAML3, SCG2, SCGB2A1, MT1X, PAX4, HSPA1A, MAN1A1, EEF1B2, MACF1, IGF2BP3, UBE3C, TFDP2, ERO1B, GCK, PHACTR2, FURIN, SELENOM, CRIP2, GSTP1, LY6H, VLDLR, CD99, MAGI2, KCNK16, STXBP5L, CELF2, TRIO, FMNL2, TUBA1B, RPS27L, TBCC, ARPP19, PPP2R2B, SPP1, EID1, AKT1, MGST1, GPHN, ID2, ZFHX3, ANKRD11, BMPR2, PDK3, PON3, KRT18, CACNA2D1, LDHA, KCNG1, PMAIP1, TENT5A, RRBP1, ASAP1, CALD1, VIM, ZFAND3, EIF4A2, JUN, PCBD1, UCN3, PAM, INS, G6PC2, BMERB1, IGF1R, CARD11, MGST3, ID1, GNAO1, RGS9, HSD17B11, TMEM196, TMEM59L, ITGB1, RPS19, SMC2, EMC10, CXADR, RUFY3, MCL1, NR3C1, APOBEC2, TMEM176B, LGALS3BP, LCOR, SLC7A2, SLC30A8, RPL3, MIB1, SEMA3A, MNX1, KCTD12, MBD5, ROBO2, ST6GALNAC5, PEMT, GPD1, PDZRN3, PLAGL1, PPP1CB, NECTIN3, CNIH2, BICD1, DCX, SLC3A2, EGR1, IGFBP7, PCSK1N, HGD, CHST9, SLC6A4, PCSK1, ELF3, PDE4D, INSM1, SYP, SRSF5, JSRP1, TPPP3, ATRX, TIMP1, NRXN1, SEC11C, C14orf132, RGS7, GABARAPL2, SMPD1, PARVB, FTH1, KCNB2, ETV1, CPB1, LPP, CEBPD, MKLN1, FBXO11, HS6ST3, ARHGAP18, ASB9, PPP1R1A, SGCD, TMEM45B, PLCE1, PLK2, ONECUT2, NOL4, PEG10, PRKAR2A, SMIM5, EVA1A, SESN3, TMEM176A, DACH1, ABLIM1, NDRG1, CCDC91, LDLRAP1, EI24, SUSD4, GNAI2, MFAP4, IGF2, NEURL1, CDK6, CALM2, AKAP12, CEP126, ASCL1, EGR4, TSPO, CIRBP, CLU, NPTX2, SLC29A4, CALB1, PDE5A, BAG1, CHRM3, DIRAS3, TRAPPC5, BEX5, SGPL1, C1QTNF4, KCNJ6, B2M, TEAD1, RAB3B, TAGLN3, NPDC1, S100A6, RASD1, TM4SF4, JUNB, UBE2QL1, KRT10, DHRS2, CALB2, SYNGR4, FOS, ROCK2, RBP4, CADM1, TBC1D5, KRT19, HADH, GNG2, RIMBP2, FXYD2, LDHB, DBI, SLC6A6, NBL1, MT1F, PSME4, CHGA, ARX, CLTC, SMOC1, GLIS3, SERTM1, SHISAL2B, SLITRK6, TSPAN1, PDK4, OTULINL, LSAMP, NFKBIA, FARP2, FCGRT, FNIP2, SST, CTSA, PDLIM1, CCDC12, CNTN4, MOB1B, EIF4EBP1, MAN2A1, MPP1, SSR1, ST6GAL1, NEFM, SERINC2, DIP2C, BTG2, CAPZB, IRX2, ADAMTS5, WLS, GCNT3, SNX29, TCF4, HPGD, CLPS, GNG12, HMGB3, PYY, TMOD1, PDLIM2, PDCD6, GRSF1, HOPX, IFT57, GAP43, ERLN, CELF4, PPY, SLC38A4, PLXNA2, GABARAP, RAP1GAP, ARHGEF3, ID3, NR0B1, HIPK2, ANXA2, EEF1A2, AGT, MAFB, SYT13, ZNF503, SLC7A8, EHF, EPHX1, MSI2, PFN2, H3-3B, DPP6, PCP4, KIF5C, GSTO1, SURF4, SPOCK1, CPE, SPON2, RAB29, MT2A, EMB, PUM1, IAPP, C2CD4B, DPP10, CDKN1A, CALY, BRAF, LOXL4, MARCHF8, BTBD3, ALCAM, SLC25A5, CDKAL1, CMTM8, PAX6, SUCNR1, FSTL5, PRSS23, C1QL1, COXFA4L3, NEK1, GLRX, SCGN, CMIP, FARP1, AMBP, MT1E, NRIP1, CRYBA2, ADAMTSL2, SIM1

Column: 12864_2024_10013_MOESM2_ESM.xlsx-Endocrine_Islet_Integrated-Unnamed_29
Genes (1340): MPHOSPH9, TUBA1C, FBXO11, FRZB, RPL12, NLRP1, ARPC1B, VTN, NOVA2, PRKD3, DPM3, IRX2, PLEKHA5, SCGB2A1, ARID2, GTPBP4, PLOD2, TMBIM4, MCU, EEF1B2, PPY, TET2, TFCP2, BTBD9, KLHL23, AVL9, N4BP1, RFX7, RGL3, R3HDM2, PYY, GFPT1, HECTD4, C5orf24, PAM, RABAC1, LEPR, STK33, FAM133B, RPL22, BTG1, CBR4, FUT8, NUDT9, GNAO1, PPL, CLIP2, CELSR2, ZMYM4, LOC728392, RPS4X, MTLN, CD63, ANKHD1, SLC38A1, BTBD17, EDARADD, LPP, DLGAP4, HDDC2, IER3IP1, TPM3, DUT, TMEM184B, RRAS2, SLC29A1, ARFGEF1, ATF7IP2, VPS13A, MDH2, CAMLG, SPART, SLC7A5, FBXL2, HOMER1, VWA5A, LAMP2, SH3PXD2A, APOH, RPL7A, PMP22, TTR, UBR3, MLXIPL, HOPX, PKP4, HSP90AB1, TMEM132C, SMC2, PLPP5, GRIA4, CALY, PFDN5, TMEM205, SERPINA1, ASB9, BUD23, EPHX1, C12orf75, C14orf132, OTULINL, GCG, PTK2, N4BP2, ACAT1, CNKSR3, TUBB2B, HCFC1R1, IL20RA, DST, RABGAP1, CALB2, RAB11FIP1, RPS6KA3, GUK1, RNGTT, ADNP, SH3BGRL, PLD3, BCL2, FOXP1, UVRAG, RANBP9, CYP27A1, MBOAT2, BCAT2, COX4I1, PCNX1, RPS9, ANO6, WWOX, LARGE1, RPL23, HINT1, KDM2A, CDK5RAP1, NKX2-2, AFAP1, TOM1L2, FAU, SSX2IP, DACH2, SHISAL2B, COXFA4L3, WEE1, HS6ST3, RBM10, HNRNPUL1, NBDY, LMO2, TEX2, RPS27A, DMD, ATP6AP2, PRICKLE2, HOMER2, DNAJB9, GSN, OGG1, FAM13B, TMEM147, RPP25, CACNB2, RPAP2, TP53INP1, EI24, GUCY1A2, BPTF, RNF2, MSI2, SERPINI1, LRRFIP1, ATP6V0B, ELL2, TMEM37, NSMAF, LAPTM4A, DTNB, TEAD1, UXT, OAZ1, FNBP1, SGIP1, TRIM33, ZMYM2, NLGN1, SLCO3A1, SPPL2B, TECR, ARL6IP5, MXD4, SNTG1, NCOA5, FOXP4, CTNNB1, KCTD8, DIRAS2, UCHL1, AGO2, NACAD, EIF1, CSTB, ABHD2, SEMA4G, LRCH3, PLAC9, FGD6, MS4A8, PCDH7, SYT10, MAP3K2, SELENOK, ABI1, ID3, SLC4A4, NME3, CCSER1, SPTSSB, TAC3, COA3, CEP89, PLK2, AKAP13, PITHD1, MAPRE1, WAC, TMSB4X, PDZD2, SIPA1L3, CYSTM1, BAMBI, SCP2, ARIH1, TMEM130, MDK, GALNT16, MACF1, MEIS2, EMP2, SPINK1, PCDH17, AGBL4, TMPRSS6, INVS, LRBA, PLPPR5, NRCAM, NUAK1, NIPSNAP1, EPN2, LSM4, NR0B2, EFNB3, SOD1, TMED3, RPL3, BCAM, SPAG9, NR3C1, UTRN, NCOA2, RPS8, STMN1, SMARCAD1, CENPV, VIL1, SETD5, MRPS21, FOSB, NRG1, WNK2, VPS53, IER3, THBS3, RLF, RNF111, LINGO2, COL12A1, XBP1, TLE2, PPA1, SYNGR4, CTNNA2, NDUFV2, KCNT2, DHRS2, SPTAN1, PRKACB, USP10, ARL15, SMARCA5, NPM1, KLHL2, TNFRSF21, KDM4B, CPE, SHTN1, GPATCH8, MPP1, IQSEC3, FRMD4B, PDLIM7, RFX3, SH2D3C, VPS13D, PRRC2B, PHF21A, TAF3, MICOS10, MCUB, PTBP2, YPEL1, ABCA5, EXOC6B, FZD3, DYM, PLCE1, CNTN1, SLC30A8, CDKN1C, ZNF827, PATJ, CHN2, NSD1, EIF4G2, C2CD4B, DDHD1, RBP4, TM4SF5, SLC17A5, EXOC4, PABPC1, ROBO1, ISG15, ADAMTS5, ACOT7, SBK1, ADK, ATP6V1E1, KRT8, MLLT3, ATAD2B, GYG1, TMEM60, RPS4Y1, GMDS, FTL, AMPH, PPP3CA, STX7, NCOA1, VCAN, G6PC2, AK2, CDH12, CTXN1, TNRC6B, PCDH9, GFRA3, CADPS, PRDX1, LDHB, ASCL2, EIF4G3, TSPAN2, PPIP5K2, LINGO1, USP42, CRTC3, TTC3, SIK3, CASD1, PAPPA2, GPHN, AMOTL1, GLG1, ZNF346, SUPT3H, AGAP3, CACNG4, SCAF8, SLC37A4, SPIN1, AP3S1, MACROD2, MBP, THEM6, IL1RAP, TRA2A, PFKFB2, LITAF, AFF3, LRRC58, GNB1, SYT13, C21orf91, GAP43, ZNF618, RPS23, RTN1, RSPH3, CALD1, CISD1, TMEM51, BDP1, NPAS3, BCL7A, EXT1, NMRK1, PPP1R12B, SORBS2, RBP1, RPL10A, CDK14, BASP1, RPS21, MRPS23, ZMIZ1, NEFM, ATP5MG, CTSB, TSLIG3B, PARVB, PTPRT, CMIP, TOMM6, CTCF, SLC12A5, TAOK1, EIF3K, UBTF, TNRC18, FTCD, XRCC4, NFKBIA, GRIA3, SLC35F5, SGCZ, SECISBP2L, NCKAP1, STAM2, BAIAP3, TMEM176B, RPL14, LIMD2, LRP6, BOC, FGF14, FNBP1L, RPS15, DDC, ADCYAP1, UBXN2A, DSP, TTC28, CSNK1E, FAM169A, RPL35, GRIK2, PRDM5, MTURN, CTNNAL1, FKBP2, SLC16A9, ATG14, PTPRN2, GALNT2, SBF2, CDH8, GCNT2, SHISA5, A1CF, MAML2, ZNF608, GCC2, CXADR, RPL8, NREP, GPX4, RPL11, TUBA4A, HIVEP3, ARFGEF3, NUFIP2, CIAO2B, TMEM59, IGSF10, HIPK2, EDN3, HRH2, KIAA1958, MICAL1, ASAH1, ATRX, HLCS, ENPP1, UQCC2, COBLL1, PTMS, CDK8, GPBAR1, VGF, IGF1R, PCSK2, ZNF254, FAM168A, CNNM1, ARL1, PEX5L, PIKFYVE, GPR107, IRF2BP2, SRPK2, GNG4, PCP4, STK3, JAM3, FOXA2, BNIP3, ARID4B, CDCP1, ARHGAP32, MARCKS, MBD5, UBE4B, TCF7L2, FAM13A, AFDN, PLP2, CHGB, TET1, ACTG1, SF3B5, MIMS2, CMBL, FITM2, MYO6, MEX3A, CDIP1, LMO1, ARID1B, MAP2, PRR4, MAML3, ATP11B, SMARCC1, LMBR1, CAMK2B, MACROH2A2, JMJD1C, TUT4, TFDP2, BHMT, U2SURP, TRMT112, RPL4, FLVCR1, RGS17, FOXN3, CXXC5, FOXO1, PFKFB4, ZBTB20, CEP126, STXBP4, CITED2, NCK2, C11orf87, WASF1, LYSMD2, RAD23B, ASGR1, PDE2A, PLEKHB1, NCS1, ARL2, GPC6, EIF2AK4, DBN1, SMC3, NPHP4, THRA, NALF1, GNAS, PPP1R1A, WRN, ERC1, PPP1R14B, FFAR4, GCH1, SRSF12, SMG6, ELF2, SSTR2, CFC1, PDS5B, TMEM65, UCP2, PRDX5, ATP9B, RPL27A, SETBP1, CETN3, UNC79, SURF2, TANC2, ZCRB1, ING2, REV3L, SLC3A2, AGAP1, SLC39A11, SPRYD7, INO80D, FNDC3A, STK39, PEMT, RBFOX2, KLC1, HEPACAM2, MT1F, RPL36AL, RPL24, VTI1A, TSPAN1, PARP1, NDUFB9, BRAF, PROX1, CIRSR, SEMA6D, DSCAML1, PCCA, FGF12, GAREM1, MRLN, PARD3B, CEP192, INSIG1, CNN3, PDE8B, NALCN, NBEA, SLC4A8, SNN, SOX9, TBC1D5, MTMR3, ABCC8, CREBBP, ETV1, THSD4, PBX1, DBT, POU2F2, BAZ2B, ABL1, HIGD1A, TCEAL3, QPCT, SEMA3A, ASAP2, KCNJ6, CEP85L, SYPL1, PRDX3, MIB1, FKBP11, PCBP4, TMEM132B, PLXNC1, COL9A2, CDKL5, AACS, NR2C1, NAPA, IMP3, TPST2, EVL, CYTH2, AK5, INS, RPL6, SYTL1, DNM1L, CMTM8, DENND5B, PTPRS, PPP4R4, ARID1A, ACP1, TIAM2, DCAF10, FTO, STRN3, PDE3A, DEFB1, IGFBP2, SERF2, PI4KA, TOX, KLHL24, SCG2, LMO4, SAT1, CRYBA2, CEP170, MIF, BCAP31, ITGB8, NSG2, APOA1, PHC2, CDKN1A, KAZN, TPI1, PLS1, UBE2O, RAB25, KLF12, ASPH, ZNF326, CXXC4, SPCS1, SCG3, SAMD5, GABRB3, MAN1A1, NAA20, VEGFA, DNAAF9, ITM2C, ANXA13, CTDSPL2, PDE7A, MXRA7, SLC7A8, NCOR1, ATP2B4, ZBTB16, CADM1, NAV2, SACK1F, RNF24, ATP8B1, CYFIP2, BRWD3, VPS54, USP20, ZNRF3, HLA-A, PDLIM4, RPL31, FBLIM1, TMSB10, SCG5, TENM2, MED13L, GPRIN2, JARID2, MEF2A, RPS25, C2CD4A, NDUFB7, NGRN, SBDS, UBA52, RNF216, RNF10, KCNK16, SRRM4, RPS24, DCAF7, DPYD, CDHR3, CHD7, CIROZ, SSH2, ST18, FER, ST6GAL1, COX7A2L, DUSP18, VEZT, SGCD, RIMS2, SST, SMIM24, PAPSS2, FUBP3, STXBP5L, TAMALIN, SERINC5, SARNP, XRCC5, EGFL7, FOXP2, LAMTOR5, PRNP, RGS12, ITGB1, NNAT, CDKAL1, MSL3, ZSWIM6, FBXL20, CACNA2D1, ANKS1B, COL27A1, UBE2H, GABARAP, RPLP0, RABGAP1L, SMCO4, KIF16B, GRK3, KDM6A, DLG2, GLIS3, DSCAM, SLC25A25, RAP1GAP2, B2M, APBB2, DNASE1, PTPRJ, KIF1B, ACVR1C, PTPRG, ID1, ATP1B1, PODXL2, RPLP2, ATRN, PTPRF, ROCK1, SMIM29, CACNA1C, GCNT1, PRR13, FZD1, SLC7A2, YWHAG, ASCL1, FXYD6, FKRP, PLAGL1, NEDD9, TSPAN7, FLNB, CDC42BPB, RPL5, PLCXD3, PTPRK, S100A11, DNAJC12, H1-10, TPH1, XKR6, PHF20L1, ETNK1, NPTX2, EBNA1BP2, YIF1A, STX1A, HES4, KRT19, SLC23A2, LY6H, FAM181B, ARX, A1BG, MBTD1, FADS2, RSF1, GTF2I, ECE1, REXO2, ANKIB1, GATA6, BRD4, ASXL3, DPP4, MARCHF8, ATAT1, SOX4, HMGN5, DLK1, TPD52, SH3RF1, CHL1, RPL36, FBXL4, PLCXD2, EIF4A1, WSB1, ARHGDIA, COMMD2, NNMT, LRRC8A, RPS16, SPTBN1, PEBP1, PPM1L, SRRM3, RPL17, SCD, GHRL, TRAPPC9, ATXN1, SERPINB6, SETD2, CASR, PPCS, SFRP1, PHACTR4, RAB24, ATP5MC2, ANK3, RERE, CALM3, SOS1, RCN2, FBXL17, EVA1B, KLHL32, RPL19, IFT27, VAMP2, PDK4, ATP1B2, CIB1, PTTG1IP, GINM1, ACSS3, RYK, ZFAND3, ZNF90, HSPE1, NEDD4L, CNIH2, GPX3, MAFB, FBXO17, PDLIM2, EEF1A2, COBL, GAD2, MNAT1, EPB41L3, IFNAR2, NCKAP5, GAB1, DIP2B, PTP4A1, FAM110B, NOP10, LONP2, IRX1, EPB41, RHEB, VSTM2A, PRKD2, ZCCHC14, KIF13B, MYO5C, NUMB, HES6, SAMD11, PCSK1, KANSL1, FLRT3, KCNJ3, CDC14B, TTLL7, SELENOP, ICA1L, NDUFB8, PARD3, SPON2, NFAT5, GATAD2B, RPL32, SSR4, RPL23A, SCN3A, PAPSS1, LLGL2, RPLP1, CBFA2T2, COL22A1, PGAM1, BEX1, ATOSA, HID1, LRSAM1, ARHGAP5, RPL15, SLC2A13, S100A6, ETV6, SMURF2, HYCC1, SMARCA2, CCPG1, CTBS, ANKRD11, LOXL4, TMX4, PLAC8, GFOD2, NTRK2, XPO1, SPATS2L, TMED8, BRD3, GPRIN3, NEUROD1, STXBP6, MAP4K4, NSD3, ATRAID, ARHGEF26, COL18A1, MTF2, GPR155, FPGS, RBMS1, TMEM208, RBM6, MFN1, PHYKPL, STAG1, ATP2B1, RPS13, ZSWIM5, ZFP36, PIPOX, RPL26, ETNK2, KCNJ8, NECTIN3, SLC12A6, CDH10, CALR, PRSS23, SENP7, MYDGF, GPATCH2L, MED10, KCNH7, MDFIC, KIF12, ADAMTSL1, FAM117A, SURF4, RACK1, GBF1, PKM, TMEM163, FXYD5, STAT3, H3-3B, COG5, KIDINS220, PBRM1, LAMTOR1, NUPR2, LDHA, GDAP1L1, DOP1B, SLC25A5, EGR1, RPS5, CD99, KPNA3, ISCU, ZNF292, RFX6, SP4, SVIL, TMEM176A, UQCR11, ALDOA, HADH, PERP, DEPP1, REG1A, ABRACL, FEV, TOP1, DOCK7, ADCY1, NUP153, OLFML3, DYNLT3, CRH, PPP2R2B, TRIM24, RALGAPA1, KDM5B, ATP7A, CADM2, DIRAS3, ANXA2, DOK6, FAM3C, DAG1, EEF1A1, WNK3, MYT1L, NF1, TLE5, INSR, HSPD1, KDM6B, VAMP5, GRIK5, N4BP2L1, MARCKSL1, PSD3, SYNC, MZT2A, ZFHX3, LCOR, SPIRE2, TPT1, TSPAN14, DGKH, GNAQ, MICAL3, HLA-E, RPS2, DOCK8, EFHD2, SH3YL1, FOS, NMNAT2, FERMT2, RB1CC1, EPHA4, USP34, PGK1, CD47, SPINT2, PTCHD4, PHGR1, CUX1, GK5, FMNL2, ACSL1, NDUFA7, ENO1, PHIP, CRY2, RPS6KA2, KCNH6, CWC27, IMMP2L, APOE, SPTBN2, PHPT1, CHRM3, QSER1, DNMT3A, RABGEF1, CD59, FSTL5, EIF2AK1, PUM1, FCGRT, FAM174C, SORCS1, KDELR1, ERP29, CPM, VWA5B2, ZNF544, CDO1, FHIT, FAP, PROM1, SASH1, SOX6, VSTM2L, GTF2IRD1, YWHAE, RPL27, AKT3, KCTD12, PCM1, HSD17B14, SHROOM3, RPS17, NBEAL1, CTNND2, MATN2, FCHSD2, HNRNPDL, HYCC2, PAX4, PRRC2C, TRNP1, MECP2, TCF12, IGF2BP3, NHSL3, DSEL, SVBP, DPP7, PRDX4, QDPR, CBLB, EEF1G, PRKCE, EIF3H, C1QL1, TUBA1B, MVB12B, NKX6-1, NR3C2, DPP10, NME1, CLASP2, PBX3, SEC61A1, PDE8A, MTCL2, ZNF704, RPL18A, YPEL2, NOVA1, CSRNP3, ASCC3, MARK2, PTGR1, ADGRL1, GPR160, MAN2A1, NCAM1, RPL13A, MPC2, ABCC9, ARL6IP4, KCNH8, ADIPOR2, B3GNT7, RASAL2, CA8, CLPS, ANKRD17, IGFBPL1, PAN3, EIF4A2, MYH14, RIMBP2, SLC8A1, ATP6V1D, RAB3B, TBC1D24, DDR1, GADD45A, NFKB1, FTH1, TPST1, IGF2R, CTNNBIP1, RPS14, SPECC1, KIF13A, TOP2B, CHGA, ZNF280D, KRT18, CDK13, PDX1, SOS2, IGFBP7, C17orf58, SLC18B1, RPS18, RPS15A, ZKSCAN1, VKORC1, TIMP1, TOMM5, CTNNBL1, RPL13, SH3GL1, RPS6, TNKS2, IGF2BP2, NUCB2, LIN7A, USP47, SCGN, RPSA2, KL, DDAH2, KALRN, COX7A1, APC, NR0B1, INPP4B, MAGI1, AMER3, TMBIM6, ARL3, IAPP, CASK, TKT, ZCCHC7, CNKSR2, KRTCAP2, ADD3, RUNX1T1, MT1X, GNAI2, PGAM2, PI4K2B, RAPGEF4, VWA8, ERO1B, NPC2, UQCRQ, KCNB2, PAX6, TSHZ2, ENC1, GAPDH, NDUFA1, RAI14, CHCHD2, DCAF5, RRBP1, RFX2, KIF1A, GC, ZNF462, SDCCAG8

Column: 12864_2024_10013_MOESM2_ESM.xlsx-Endocrine_Islet_Integrated-Unnamed_43
Genes (1735): THEM6, HSD11B1L, RPS11, MIX23, TRA2A, GAP43, PHLDA1, BORCS7, ILF3, FBLIM1, DHX40, ANXA2, USP8, GABARAP, SST, GNAS, RAB29, DCAF7, PSMB5, SLC9D1, TMC4, RXYLT1, CCNG2, EPB41L3, SEC11C, IL6R, IRX1, LAMP1, DDT, NDUFC2, FAM174A, DACH1, RPS5, ROBO2, HSPA5, RASGRP1, SKIC3, PPP3CA, TP53I11, TM2D3, RASSF7, SURF4, SRPRA, RO60, BACE1, MVB12B, RBM3, RTRAF, GSTP1, FER, REG1A, C2CD4B, PSMA2, COBLL1, FUT8, RBPJ, COMTD1, PTBP3, PRRC2B, COMMD1, SRP9, RGS5, SRRM1, HNRNPH1, ACSL1, SMPDL3A, PHPT1, MMS19, MICOS10, CMTM4, SCAND1, NCAM1, TMEM60, IFT25, SRSF5, GLS, NOL3, PDE7A, MAZ, IGFBP2, PCNT, TBPL1, CCNJ, SEMA6D, PPP2CB, PTPRN2, ZNF326, TRAPPC5, PHF14, TOMM7, KIF5C, SERF1A, HDAC2, RPA3, ARID3B, ZSWIM7, ISYNA1, ST3GAL5, ABHD14B, MMP24OS, RASSF6, CFL1, CXXC4, SUSD4, ETV1, SPCS3, EMC10, PRDX5, DEPP1, TIAL1, TAGLN2, TUBB, PRRC2C, DNMT3A, CEP170, HPRT1, NCS1, SLC38A4, YIPF2, IGFBPL1, SLC25A1, SPINK1, GPR160, ATF7, SPCS1, RGS4, DPP7, SAP30, NDUFA9, PPP1R3C, GNAO1, CDK13, CDK5R2, TUBGCP4, LRP5, MACF1, ZSWIM6, FBLN1, BTG2, BMP1, PI4KA, STAG1, PHACTR4, STK24, SRRM3, MARK2, ATP2B1, HS6ST3, MGST1, FAM227A, LINGO2, GAD2, XRCC5, SMARCAD1, ANXA5, EPS8L2, CMIP, TOMM6, STX1A, HSPB1, UBC, CEP126, TMEM238, GPC6, TAC3, GPC2, GCLM, POU2F1, GYG1, MAP2, PYGO2, TECR, SPTLC2, KLHL7, POLK, IMMT, CYSTM1, NDUFB1, MT1X, ASF1A, B3GAT3, AMBP, THOC2, PBRM1, PALLD, GPX3, CUL2, TMF1, CD36, CRB3, IGFBP7, BCAM, SYTL1, SFRP1, CLTB, NEK7, SLC29A4, TCAF1, CD2BP2, PRMT2, KPNA2, NBEAL2, MACO1, TRAPPC4, EPHB2, BABAM2, ARAP1, SCP2, KCNT2, KLF3, NCK2, PPP6R3, FOSB, TMEM196, TRIOBP, SAMD5, SPRYD3, DEK, PNMA2, BCL7A, BTBD7, NDUFA3, ZNF395, SLC25A13, EEF1G, SSTR3, TMEM59L, MXRA7, PDK4, STARD10, SPCS2, NDUFB7, PMM1, LMX1B, PCGF3, MCM7, PRPF8, PLAAT3, ZFP36, IAPP, YPEL1, SMARCC1, TMEM208, C1GALT1C1, MBD5, PRDX4, HNRNPA1, TSPYL2, RTF1, ACAT1, PRNP, RPP25, H3-3B, CFAP298, DDR1, RAB25, MIMS2, RABAC1, KCNK17, TRAF3IP2, ATAD2B, EPHX1, FTL, KDM1A, SYT4, JMJD1C, HOMER3, HSD17B14, SAMD11, SMIM24, PRKCSH, SYT1, ETFA, ANKRD65, PEX2, SNX9, P4HTM, NGRN, APEX1, LLGL2, ZNF609, TUBA1A, PSAP, TPST1, ADK, GSTO2, DAP, PBX1, ZMIZ1, SETBP1, MIF, DDX52, DCC, KCNH7, TRAF4, PLXNA2, NUDC, BLVRB, PHF3, NEBL, SNX1, UBE2E3, L1TD1, MECOM, TNPO2, CTTNBP2NL, S100A6, ID4, NEURL1, NIPSNAP2, LIN7A, SHISA5, NR4A1, SUSD2, KAT8, LGMN, SNRPD1, ANP32A, DKK3, MRPL28, WASF2, ATXN2, TPT1, TMEM37, PIGP, ZNF677, LDHA, RPL37, BNIP3, KRT10, DYNC1I1, SSTR2, SEC24D, DCDC1, CDC50A, CRELD1, ERI3, TNFRSF12A, GPRC5C, TMEM59, ADCYAP1, SRPK1, HMGCLL1, NEFM, MAFB, ABHD14A, XBP1, DDIT3, LMCD1, MOCS2, PCDH7, MACROD2, CCDC88C, ZNF232, C1QL1, PPP3R1, AKIP1, CACUL1, IER3, SVBP, CXXC5, RPS3, SLC3A2, SCG3, ARID4B, AGAP3, EIF5B, DLK1, TMEM126B, ARFGEF3, RNASEK, WDR59, ALCAM, CIAO2B, USP3, LOXL4, INA, FIP1L1, TRMT112, SENP7, ZNF90, ETFRF1, ITGB8, IFI6, ARFGEF2, GNA11, USP7, FBXO2, MAGEH1, SEMA5A, HEXB, ATP5MC2, MZT2B, CTBP2, REV3L, PGAM1, PDCD11, C2CD4A, ATAT1, UBXN1, FSCN1, RBM47, TOX3, FXYD2, KCNJ3, ATN1, CASP2, TLE3, ZNF608, FBXO17, HYCC1, ZNF37A, RAB13, CHKA, PRPSAP2, DSCAML1, DDOST, PPP1R12A, NME3, SH3YL1, TRPC4AP, PAN3, SLC30A9, AQP3, IGF2, PKD2, B2M, TNRC6B, LRRC8A, CCDC112, CSRP2, ZNF121, SPTBN2, FAM89B, PTPN12, ARFGAP3, TCTA, ALDOA, RCOR1, ZNF431, TCEAL2, RHBDD2, MRPS34, DST, RERE, MRPL12, ANKS1B, GSTO1, CISD3, FMNL2, EGR4, VAMP8, VKORC1, PHF10, CERT1, TEAD2, CD24, SYNE4, APOE, SERBP1, GTF2F2, COX14, ARL6IP1, TMEM54, BTBD17, NDUFB2, SLC30A8, TSPAN6, ARFIP2, EDARADD, HNRNPA1L3, TES, PTBP2, LPP, PTMA, NENF, PPY, PMVK, VEGFA, SCGB2A1, TMOD1, DNAAF2, SDF2L1, ALG13, SCG5, STXBP6, SORT1, COPS7A, C1QTNF4, MDH1, FZD3, HDGFL2, NDUFA7, CRH, FLOT2, TAL2, FAM221A, CD59, DPP8, RHOT2, PLIN3, MYO3A, IFI27L1, PCMT1, CLIC1, PAPSS2, HEPACAM2, PPP6C, FAM229B, DENND5A, POU2F2, NDUFAF3, PRDX3, GCG, TUBA4A, PPP2CA, SYNGR4, GSE1, LCOR, SNRPN, FAM241B, MAPK13, ROCK2, ANXA11, MED29, SLC7A2, EHMT1, PAX4, UCP2, MRPL20, KIF19, CHID1, SMPD1, HES6, NLRP1, ACVR2B, PPP2R2B, NEGR1, TP53INP1, METTL2B, RTN1, H1-2, EDN3, PDCD6, ARID2, SMIM30, EVL, TUBA1B, IP6K2, PYY, ZKSCAN1, TERF1, MZT2A, RCC2, HNRNPU, CRISPLD1, IFT20, ATP6AP2, OLFM2, TMEM11, SLC37A4, COX17, ENAH, ROBO1, LSAMP, MAPRE1, SHISAL2B, IER3IP1, NEUROD1, FYN, BCAT1, CACNA2D1, PSMD2, TBL1X, ATRAID, RBFOX2, IGFBP5, SQSTM1, RAP1GAP2, COPA, PDLIM2, BCAP31, COX8A, DDX17, CPA1, CD99, ZNF714, PPA1, FTCD, UFD1, XKR6, HINT1, KHDRBS1, SLC4A4, SELENOP, RSRP1, SRSF1, DPM3, MBD3, CPLX2, CLN5, NPW, MORF4L2, GSTA1, RPL23, TP53I13, SNN, RPS20, PSME1, SET, NEU1, CMTM7, BCL11A, ARID1B, ZNF516, SPTSSB, PTP4A1, CYTH2, CHCHD2, PRPF31, SVIL, CEP44, BOLA3, KALRN, LONP2, LIMD2, JTB, TPP2, SHC2, MIA2, SELENOK, SYNE2, SIL1, FNDC3A, MARCKS, TM4SF4, ACP2, CLDN3, AZIN1, SUGP2, PSME2, AFDN, RPAIN, TRIR, HECW2, SLC4A7, FUNDC2, CD63, ZC3H13, DPP10, RPS15, FBL, WASHC3, PROC, VSTM2A, GRN, SLC35E2B, STXBP1, EML2, RUNX1T1, SERPINI1, USH1C, PPHLN1, TLE2, PFKFB2, PROX1, FAM114A1, SH3PXD2A, ANAPC5, KMT5B, KDELR2, RETREG1, PIM2, CORO2B, FLRT2, IRX2, DNPH1, TLE5, HES1, CCND2, PCDH9, MYCL, HLA-E, KRT19, CBFA2T2, ODC1, PCNA, GOLGB1, DCTN4, RPL36AL, WNK2, SPEG, MAP1B, ZC3H11A, EIF4A1, ARHGAP12, KEAP1, RPL37A, CBFB, NTM, C1D, MDK, ZNF43, OGA, CHD3, BCKDHB, CDKN1A, HTATIP2, IER2, HDGFL3, GABBR2, AP2A2, UBE2J1, TTYH3, PDIA3, SLC25A6, TDG, SATB1, MBTD1, SH3KBP1, ROCK1, MTIF2, CA8, PARD3, BID, DMKN, SF3B3, ARK2C, GNA12, H2AJ, MBOAT2, SMG6, NR1D2, METRN, SRPK2, PARP9, ASB9, PLGRKT, DPYSL4, ZNF148, RAPGEF5, FKBP1B, WDR45B, NUDT14, STRN4, ARID1A, KMT2C, RPS19, IDI1, A1BG, NPC2, CEP15, PELI2, WWC1, CTSL, MAF, MDH2, SERPINE2, MED25, SLC43A2, ARL2, CUEDC1, STXBP4, FTH1, PLA2G12A, MID1IP1, ACO2, MEAF6, HNRNPUL1, RGL3, SLC38A1, CDIP1, CRYZ, REG1B, MACROH2A2, AK3, RBM6, PERP, DCUN1D5, WASHC4, PAXBP1, BAZ1A, PLD3, HADH, RPL7L1, LOC728392, ZRANB2, FN1, RRAS2, CLU, MLLT6, ERO1B, F10, SPRYD7, C12orf75, STK38L, TESC, LMAN2, USP14, AK2, RB1CC1, PEMT, FAR1, SLC35G2, WASF1, ERCC1, TMEM263, MIB1, NOL7, RRBP1, CAPN2, GADD45G, KCTD16, RABL6, UNC13B, SCD, PHLDB2, DPP6, AGPAT2, FAM204A, UQCRQ, SCFD1, SMC4, RALGAPA2, ZMYND11, ASPHD1, SUMF2, QSER1, KCNMB2, SLC40A1, MED16, CNOT6L, TMEM125, SLC7A5, PDLIM1, YIF1A, GTF2H5, FERMT2, PRDM16, VWA5A, CCM2, PSD, HOOK1, MAD2L2, TRMT9B, DCAF11, CCND3, CHGB, SMARCA4, AUTS2, LAMP2, FNBP1L, SARAF, INSR, MARCKSL1, NRBP1, MSRB2, HSPA1A, CDC42SE2, HLA-B, CALM3, ARPC1B, CBR1, TMA7, HINT2, ATP6V1C1, TMEM65, ENC1, LUC7L, ATP5IF1, REEP5, WDR12, TMPRSS6, FGF14, ID1, TMED1, SRRM4, LYSMD2, PSMA4, ATRX, ENPP2, CD164, DIP2A, SMARCA1, ANKRD12, LAGE3, MEX3A, SNX3, RAMP2, PLCXD3, PRKCH, FXYD5, MRPL17, NPDC1, NHERF1, ARHGAP32, RGS12, SMOC1, TMEM176B, MLLT3, TIA1, ACTN1, PCSK1N, DHCR24, MRPL40, CCNL1, GAPDH, YAE1, MAP4, SLC4A8, CACNA1A, CTSD, MPC2, EPS15, CBX1, GAMT, ABCF1, PHF1, CEP89, CACNB2, CAMK2B, ABCC8, RASD1, SYNC, ARL1, PLPPR5, NEUROG3, FRRS1L, EVA1B, LMO1, RPLP0, ELAVL2, NUMBL, LRRTM1, ARHGEF2, SOD2, FAM171A1, ZBTB38, PHYKPL, TFPI2, RPL41, DSTN, CALY, JUNB, PTHLH, TP53INP2, DMTN, GCA, ANAPC16, MTAP, HCFC1, ZNF3, PCP4, PCCA, HMGA1, TBL1XR1, EIF4G2, DBN1, NMB, CNTN1, EMC7, OPTN, NSD1, NTPCR, LAMTOR4, ERGIC3, AKR7A2, FOXO1, PDZD2, LBR, G6PC2, NPAS3, M6PR, SMCO4, PELI1, PPM1L, STRADB, RASA4, SDF4, SBK1, ENPP1, XPO1, ENTPD4, MTF2, P4HA2, HSPA12A, SLC71A1, ZNF503, NMRK1, SEC31A, NDUFA1, SORL1, NICOL1, HNRNPAB, TMEM176A, SLC29A1, SUMF1, GCNT2, MFF, SDC2, TM2D1, CDCA7L, CKLF, RRM1, TMPO, FAM162A, MAPK6, RDX, DUSP18, TZMP1, H2AC6, TCF12, EIF4G3, SRM, PDLIM7, DLL3, FCGRT, NUPR2, EGFL7, SEC16A, ARPC5, AKT3, BEX3, RBP1, TMEM163, NRDC, HLA-A, JPT1, SLC25A39, CTNND2, KCTD12, BAZ2B, ATP2A2, ERH, RAMAC, ACYP1, SELENOM, ARID4A, NFATC2IP, SSB, PRICKLE2, CAMK2N2, RAMP1, HDHD3, BAG6, FAM131C, GAL, BEX1, TEAD1, ETF1, TACC2, HYOU1, ATP2B4, LRRC41, SOD1, PAK3, GOLGA3, EIF3I, PARD3B, TMEM109, PRUNE2, FGD6, TCEAL3, AGPAT4, CRACDL, ECH1, LZTS1, S100A11, APLP1, ZNF195, MYO10, SMG5, COXFA4L3, UQCC2, QPCT, NKX2-2, ATP6V0E1, SLC8A1, TCF3, ATXN10, PLOD2, PTBP1, LRRC61, ANXA4, ARC, CCT4, PAPSS1, DNTTIP2, EEF2, SELENOH, FGF12, SERF2, AIG1, HMGB2, PDZK1, VAMP2, NETO2, C7, TOP1, DHRS2, MKKS, CDK19, TTC28, MON2, SLC25A5, CALM1, CISD1, KLHL35, KLHL24, TBC1D16, MESD, STMN1, ERP29, MSS51, EZH2, ANK2, VMP1, GMDS, CST3, CTNND1, WDR6, HCFC1R1, STUB1, CKS1B, EIF3G, STAT5B, ACTG1, GOLGA4, ATP6V0E2, WIPI1, CBLB, FAM117B, CLIC4, TFF3, ASPH, MATN2, PTPRK, YWHAB, RPS17, ZBTB20, FLRT3, RGL1, CDK9, ETS1, TPH1, COPZ1, CAMSAP3, SERINC5, INS, FKBP2, SAT2, RNF38, SPINT2, RICTOR, STRBP, TET1, TGOLN2, ZNF286A, PLPBP, PCSK2, HECTD4, TSTD1, RPLP2, ME2, BCR, BTG3, SBDS, CALR, TMEM97, PTPRG, CRYBA2, CRYL1, SNX29, LRCH4, C14orf132, SMIM14, GMPS, ARL6IP4, CACYBP, UFM1, SGTA, DSEL, PRR13, CLSTN1, CCDC88A, PLEKHM2, CAMTA2, RPS16, ZNF785, THOC7, CADPS, TOB1, PPP1R1A, RYR2, TRIP11, GPATCH8, DYNLRB1, SEPTIN2, TADA3, CMBL, MAGI1, PFDN5, RGS16, KLF13, PKIB, MSI1, TRIM28, CLCN3, WDR70, TCF4, DICER1, EEF1A2, WDFY1, PITPNB, ZNF738, SIM1, SMDT1, GLOD4, PKN1, UQCC5, SEC61A1, SRSF10, MARCHF6, KDELR1, ACYP2, CUX1, TMX4, MLEC, ACSS3, CCDC28B, NUCB1, CLDN7, YWHAG, ENOSF1, TP53, SMIM29, SYMPK, GDAP1, TBC1D5, ARF1, VAPA, TMED10, ECI2, FOXP1, NMNAT2, PDE5A, CTNNA1, AGT, UGGT1, ANKRD11, PPL, WFS1, FUS, IGF2BP3, LDB1, EPB41, NR6A1, S100A10, ARRDC4, MATCAP1, HMGB3, NPEPPS, NAA38, ATP6V1E1, SERPINA1, SNU13, C1GALT1, BZW2, AGO1, CCZ1, NLN, ANP32E, COX7A1, RRAGA, RAB24, CORO1B, SCG2, SREK1IP1, UCHL1, HNRNPA2B1, BPTF, EXT1, ESRRA, PPP4R3B, WNT4, FAAP20, PAM, PRPF40A, KLF16, ZZZ3, SUGT1, YWHAH, XRN2, MCRIP2, BDH2, SLC7A1, MAGED2, BRI3, SELENBP1, ANTXR2, PSMA3, ALDH9A1, NUCB2, PTPRN, DMWD, ITM2B, TIMP1, VGF, CORO1C, ADGRL1, KDM4B, SRGAP1, TXNDC15, LAPTM4B, PRDX1, ABHD17B, SURF2, SPPL2B, FEV, GNB2, KDM2A, TRIB2, DYNLT3, PLK2, BRD3, ATXN7L3B, ZEB1, TTC17, KCMF1, PGAM2, CD46, EZR, ANKH, BBLN, RNF44, RBM8A, FARP1, RSU1, OTUB1, ATP6V0B, MFGE8, FAP, ELP4, HUWE1, ACACA, TTR, CPQ, CHMP4B, IFI27L2, CERCAM, TUBB2B, NAPA, NREP, DNAJB2, SMIM32, MAML3, SMARCD1, TMTC4, PABPC1, MICOS13, LMAN1, FLNA, APOH, ARL6IP5, TMEM219, TAPBP, FKBP11, IDS, GSN, OTULINL, KAT2B, BAALC, MYT1, NR3C1, LRRC49, CADM2, ACTB, LMO2, TSPAN14, CSNK1E, DLGAP4, FHIT, SERPING1, LGALS3BP, DNAJB1, IDH2, SLC7A14, NAA20, TMEM123, MAP1LC3A, SCRN1, APOA1, KRTCAP2, PCBP4, OAZ1, PLCL1, PIH1D1, EXOC4, BEX2, NHLRC2, SLC39A11, JRK, MRPS33, PCLO, EIF2S1, TMBIM1, COXFA4, CIRBP, APIP, RAD54L2, CDKN1C, LRRIQ1, PCM1, CARS2, ACOT7, MYDGF, TCEAL8, CERS4, VAC14, QSOX1, ST8SIA3, ISL1, ATOSA, MEIS1, DMPK, CEP63, PAPPA2, PEBP1, IGF2BP1, BEX4, FZR1, KIF12, TFDP2, ATP5F1D, RPL12, TNFRSF11B, TUFM, EXOC6B, RAB1A, YY1AP1, PXDN, CEP350, ATP5MJ, IGDCC3, PLPPR2, HLA-C, TCERG1, TBC1D10B, TMSB15A, FOXK2, NUCLEOLIN, TMCC3, MTLN, SNCA, SLC7A8, GNAI1, NDUFA13, TOX, FUCA1, ZNF562, KDM5B, ITM2C, SREK1, ISCU, ST3GAL6, SEC24C, MMP16, TSPAN5, IMMP2L, CITED4, ERLEC1, CHD7, CYB5A, NDUFC1, EIF1, TSNAX, PPT1, ATP6V1F, PFN1, LRPAP1, GAA, METTL5, CLCN4, TEX9, STC1, B3GALNT2, VTN, PUM1, JAK1, TMEM14B, CACNA2D2, SERPINF1, ALDH1A1, UNC80, CIB1, EI24, DUSP26, TMBIM4, ACVR1C, OFD1, SASH1, HAX1, BRAF, TRIO, SAAL1, SAR1B, TRAPPC2L, NARF, C1orf122, SSR4, BLTP1, APC, H4C3, PTPRA, MT2A, CTSA, SVIP, CRIP2, SCGN, RNF24, COA3, CNKSR3, TMED3, EPHX2, IPO9, SAT1, MCUB, PPP1R21, C6orf141, NCOA1, CELSR2, FRA10AC1, AK1, PLEKHO1, NFKBIA, VPS29, TGIF2, RPS19BP1, ATP6AP1, SLAIN1, NEDD8, TMEM205, PLXNB2, NCKAP1, ARIH1, SOX2, DYNLL2, FXYD3, FZD1, SHROOM3, CCAR1, MAPK8, UBE2M, MTCL2, CFC1, NAP1L1, HSPA4, KCNMA1, DUT, TSFM, TPD52, KANSL1, CENPV, SINHCAF, BRWD1, ATP5F1E, MYL12B, ACTN4, ROR1, HMGN2, CNPY2, TMEM14A, PARM1, NDUFA12, HSPA1B, FBXL20, ZC3H7A, EGR1, RPS27A, PIP5K1A, ELAPOR1, TMEM141, JUND, MAPK1IP1L, SHF, RPL35A, C14orf93, ZMYND8, CDK8, DUSP3, GRIA3, RPL17, SMARCA5, HDAC5, ZBED5, VCAN, RSRC1, THSD4, SCAMP5, ASAH1, SLC50A1, NKX6-1, DCX, PGM2L1, HAUS1, INTS1, SLTM, TXNDC12, SNX17, TMEM51, BTBD2, MGST2, SLC2A4RG, SOX4, TMEM107, JARID2, DCXR, TECPR1, CDKAL1, ENO1, SELENOT, NEDD4L, COL18A1, TSPAN1, URGCP, BASP1, HM13, SORBS2, NNAT, GPX4, RPSA2, GCHFR, SLC16A12, TENT5A, RAI2, TUBB4A, PMS1, FOXA2, PRSS23, ANXA7, RFX3, UPF1, UBE2W, DLX5, ID3, INSM1, PWWP3A, RHOB, LIN7B, GRB2, GPBP1, CCT3, SSBP3, SAP18, H1-10, RCOR2, HOPX, TMBIM6, RBP4, PCYOX1, CTBS, CHCHD10, CLPS, CTSZ, RIOK3, RLF, AAGAB, CSTB, ILF2, TOMM5, RPL3, GDI2, UBTD2, PARVB, CTSB, HNRNPL, AP2S1, AK5, COPRS, GUK1, NCBP2AS2, NACA2, RFX6, CTXN1, GATA6, CSRNP1, KDM6B, ATP2C1, MGST3, EPCAM, DPP4, TUSC3, GC, KCNB2, SYAP1, RCN2, ELF1, NONO, TRIM24, CNN3, MSI2, RPS6KA2, SPTAN1, HNRNPDL, PLP2, SLC39A14, RBBP4, VPS72, PTCH1, TMSB10, ZC3H15, NIPSNAP1, VASP, UBE2B, MAN2A1, TMEM106C, ETFB, TMEM190, CBX6, NPTX2, GPATCH2, YWHAZ, VWA5B2, IGF2BP2, SLC22A17, PDGFD, MIDN, CLASP2, WDR83OS, ATP1A1, NASP, AP1G1, TGFBR3L, EIF4A2, AGAP1
